Paper: PMC8935314
Source: Rummagene, which extracts columns of genes from supplementary tables. Genes are given as human symbols even where the study used another organism, and not in the table's order.

Column: ACN3-9-391-s002.docx-0-Gene_Symbol
Caption: of contractile proteins. A complete list of differentially expressed proteins is shown in Table **S1**  Table S1. Complete list of differentially expressed proteins in sporadic late‐onset nemaline myopathy. Table S2. Immunoglobulin heavy and light chain proteins  Click here for additional data file
Genes (284): SYNC, DHRS7, GSS, ENDOD1, PCYOX1, PGD, DBNL, EFEMP1, HSPD1, ELN, MAPRE2, FLOT2, RPS4X, TUBA1A, ASAH1, FKBP5, DMD, VAPB, HMGN2, MLIP, DCN, SYNPO, VPS35, GBP1, A1BG, PTMA, TLN1, POSTN, MYOM2, SCFD1, EIF3C, H1-0, PACSIN3, DYSF, MYH14, ARF5, WDR1, MYL6, ABLIM1, CKMT1A, LMNA, HNRNPC, S100A1, EIF3L, HNRNPAB, PBXIP1, CLIC1, HOMER3, DIAPH1, TNS1, C6orf58, HNRNPM, ACTR3, OGN, PDIA3, AKR7A2, CDC42, SVIL, TPM2, TNNC1, TUBB, HNRNPH2, ORM1, TTN, LAMC1, GSN, SNTA1, RAC1, COPB2, RPL23, LMNB1, HBB, RPL19, PLCD4, CALR, NPLOC4, CAPN2, TGFBI, BAG3, HNRNPH3, LAMA5, UNC45B, TUBB4B, MYOM3, RPN1, EPDR1, SUN2, CASQ2, MYBPC2, RPS3A, BGN, S100A4, FBN1, G3BP1, ACTR1A, TMEM43, DCD, CAVIN1, TF, SEPTIN7, ATP1B1, COL1A1, PRKCSH, CKB, PSMD3, HNRNPU, COL6A1, COL2A1, FTL, HSPG2, ATP5ME, LAMB2, ADRM1, ATP5PF, ARHGAP1, COL15A1, FBLN5, MAPRE1, NID1, CRIP2, MYH13, CLTB, SLC25A5, DDOST, A2M, EPS8L2, SYNCRIP, OLA1, ATIC, TPM3, AMBP, EHBP1L1, CRYAB, ARL6IP5, MFAP4, DNAJB4, HNRNPH1, LMO7, HSPA5, RPL18, CCT3, COL4A2, COL6A2, AAMDC, ALDH3A2, CNTRL, B2M, HNRNPK, ANXA5, DDX17, MFAP5, IMPDH2, APOD, PRDX5, GLOD4, VIM, RPS6, TMOD1, MYH1, NRAP, MYL11, CAMK2D, NDUFA5, CCT5, MYL3, NIBAN2, SHMT2, PADI2, ABLIM2, ILF3, HSP90AB1, SUN1, HSP90B1, MYBPC1, CANX, AHNAK, DYNC1H1, CES2, ACTG1, MYL5, ADH1B, RPL15, TMEM109, MVP, SPTBN1, HSPB8, RTCB, REEP5, RRAD, UGGT1, PDIA6, HRC, RPS17, XRCC6, NPM1, HNRNPR, TTR, ERLIN2, GLUD1, EIF4H, XRCC5, DDX1, EHD2, ILF2, ATP1A1, CCT4, CTSD, HDGF, NUCLEOLIN, CMBL, APCS, PSAP, HSPA4, RPS2, CILP, MYOZ1, CYB5R3, FBLN2, DYNC1I2, STIM1, NES, ANXA7, HSD17B10, PCBP1, PHB2, HNRNPA3, MYO18B, RPN2, VAPA, LMAN2, HLA-A, NUMA1, SEC22B, C9, XIRP2, CALM3, NID2, MYBPH, COL4A1, DPT, MYL12A, COL1A2, SGCG, USP14, H4C1, MYL1, TNPO1, MAP4, STOML2, SCARB2, SET, CALD1, SMYD1, MATR3, PLS3, AOC3, RPL13, ANXA11, HSPB1, RPS5, GNA13, PRELP, RBMX, H2BC21, ACTR1B, SPTB, LAMA2, RPS19, COL6A3, SLC4A1, SSR1, RAB11A, ALB, PSMD1, MYL2, MYOM1, OXSR1, HNRNPA2B1, P4HB, SFPQ, AHSG, RPL14, TARDBP, ESYT1
